Paper: PMC8028791
Source: Rummagene, which extracts columns of genes from supplementary tables. Genes are given as human symbols even where the study used another organism, and not in the table's order.

Column: 11658_2021_Article_257.nxml--Target
Caption: However, low efficiency of conventional treatments highlights the importance of effective tumor-specific therapeutic strategies [**1**]  molecular targets of miR-338 during tumor progressionsmiR-338-5pmiR-338-3pFOXD1MACC1RUNX2, CDK4NRP1EPHA2WNT2BSMOPREX2aNDFIP1, PPP2R5aAKTAKT3ATF2PIK3C3IRS2FOXP4SOX4ZEB2ZEB1HIF1ANFATc1ETS1TSHZ3RUNX2MORC4SSX2IPEFEMP1ITGB3KIFC1AHSA1SPHK2PKM2PTP1B
Genes (28): AHSA1, AKT1, AKT3, ATF2, EFEMP1, EPHA2, ETS1, FOXD1, FOXP4, HIF1A, IRS2, ITGB3, KIFC1, MACC1, MORC4, NRP1, PIK3C3, PKM, PTPN1, RUNX2, SMO, SOX4, SPHK2, SSX2IP, TSHZ3, WNT2B, ZEB1, ZEB2
